Source: Rummagene, which extracts columns of genes from supplementary tables. Genes are given as human symbols even where the study used another organism, and not in the table's order.

Genes (74): ACE2, ADAMTS13, ADGRG2, ADIPOQ, BLMH, C9, CCL16, CCN3, CD4, CD5, CD72, CKAP4, CLEC4D, CXCL11, DPT, ENTR1, EPHA1, F9, FCRL5, GAL, GDF15, GSR, HGF, HRC, ICAM1, ICOSLG, IDUA, IGFBP1, IL19, INHBC, ISM1, ITGAV, ITGBL1, KLRB1, LEP, LGMN, NCAN, NEFL, NELL1, NTRK2, NTRK3, OCLN, PGLYRP1, PLB1, PON3, PPCDC, PRAP1, PTN, QPCT, RETN, RNASET2, RTN4R, SCGB3A2, SEMA3G, SERPINA4, SERPINF1, SHISA5, SIRPB1, SOD2, SRPX, SSC5D, STAB2, SULT2A1, THBS2, THOP1, TIMP1, TOP1, TREM2, TYRP1, VCAN, VMO1, WFDC2, WFIKKN2, XPNPEP2
Column: Table1.xlsx-S1_5-Table_S1_5_Significant_interactions_between_HF-associated_proteins_and_adiposity_indices_for_incident_heart_failure; Table1.xlsx-S1_7-Table_S1_7_Proportional_hazards_assumption_assessment_for_significant_protein_adiposity_interactions; Table2.xlsx-S2_1-Table_S2_1_WGCNA_module_assignment_and_module_membership_of_adiposity-modified_HF-related_proteins

Genes (49): ACE2, ADGRG2, ADIPOQ, C9, CCN3, CD72, CXCL11, ENTR1, EPHA1, GAL, GDF15, GSR, ICAM1, IGFBP1, IL19, INHBC, ITGAV, ITGBL1, KLRB1, LEP, MANSC1, NEFL, NTRK2, NTRK3, OCLN, PLB1, PON3, PPCDC, PRAP1, QPCT, RETN, RNASET2, RTN4R, SCGB3A2, SEMA3G, SERPINF1, SHISA5, SIRPB1, SOD2, SULT2A1, THBS2, THOP1, TIMP1, TNFRSF17, TOP1, TREM2, VCAN, WFIKKN2, XPNPEP2
Column: Table1.xlsx-S1_6-Table_S1_6_Sensitivity_analysis_of_protein_adiposity_interactions_for_incident_heart_failure_using_pooled_FDR_correction

Genes (15): ACE2, ADGRG2, CLEC4D, GDF15, IGFBP1, NCAN, OCLN, PON3, PRAP1, SERPINA4, SHISA5, THBS2, TIMP1, VCAN, WFDC2
Column: Table2.xlsx-S2_6-Unnamed_1

Genes (11): ADGRG2, CLEC4D, GDF15, NCAN, OCLN, PON3, PRAP1, SHISA5, THBS2, TIMP1, WFDC2
Column: Table2.xlsx-S2_7-Unnamed_1

Paper: PMC13789652
